Source: Rummagene, which extracts columns of genes from supplementary tables. Genes are given as human symbols even where the study used another organism, and not in the table's order.

Genes (12): ANXA2 HMOX1 IRF2BP2 LMNA PA2G4 ATP6V1D VIM NQO1 DPYSL2 AHNAK PLEC TXNRD1
Column: mmc2.xlsx-Differentially_expr_proteins-BEN
Caption: Supplementary material

Genes (27): FDFT1 SEC23B HCK LSS CDK1 FASN CYP51A1 PTPRCAP ACLY AACS ACAT2 MX1 MVD AARS1 TOP2A NDUFS4 ALG5 ITGAM WARS1 NCF1 ACSL3 IDH1 LGALS9 SLC3A2 STAT1 MFAP1 PHGDH
Column: mmc2.xlsx-Differentially_expr_proteins-POL
Caption: Supplementary material

Genes (15): ABI3 PHGDH ACAD9 LIG1 FES MRC1 ME2 CDK1 POLDIP3 AARS1 TFRC BAG6 WARS1 ATP5F1A NCK1
Column: mmc2.xlsx-Differentially_expr_proteins-NND
Caption: Supplementary material

Genes (70): PSMG2 CLEC11A CPT2 PWP1 LMAN2 NOP56 VAT1 ETFB TRAP1 ITGAM SF3B6 RNPS1 NUFIP2 KPNA2 SEH1L CELF1 CAPRIN1 CLUH ATP5F1A ELMO2 GNL2 WARS1 FAR1 TOP2A AARS1 UBAP2L FKBP3 SF3A1 NNT NCF2 LONP1 SCCPDH RPS9 DDX5 PCNA ALDH4A1 G3BP1 ESYT1 CSDE1 PPP2R5D PHB2 MOGS BCKDK MKI67 ALDH6A1 ACADM ACAD9 LIG1 GANAB FLOT1 HSPH1 CDK1 TFRC MCCC2 UBTF LRPAP1 RPS19 PDCD5 NOLC1 PHGDH BAG6 MAT2A HSD17B4 RTCB STAU1 STXBP2 PYCR1 ATP6V1D PYCARD ABHD10
Column: mmc2.xlsx-Differentially_expr_proteins-PRO
Caption: Supplementary material

Genes (40): ABI3 RAB6A PYCR1 WARS1 NNT CLEC11A SPART ACSL3 PGAM1 SLC3A2 MAT2A MFAP1 GANAB TBXAS1 HCK NCAPH CDK1 NIBAN1 ALOX15 MKI67 PHGDH FERMT3 LONP1 HSPA5 TFRC CSDE1 SQSTM1 NOP56 YBX3 CMAS DNAJC10 GNAI2 PHB2 HSD17B10 NUFIP2 POLDIP3 PCNA LIG1 DUT AARS1
Column: mmc2.xlsx-Differentially_expr_proteins-TEB
Caption: Supplementary material

Genes (73): SPART IVD FKBP3 GPD2 CDK1 EDF1 NCAPH UGP2 RAB6A AARS1 LIG1 GOT2 ACSL1 HAT1 TFRC GANAB CPT2 UBAP2L TMEM43 ESYT1 DCXR HSD17B4 CLEC11A TTLL12 ACADM POLDIP3 ISOC2 G3BP1 TOMM34 TOP2A ADSL MRC1 SENP3 DDX5 GTF3C5 PHGDH GLUD1 CKAP5 PYCR2 RFC4 ATP5F1C NFKB1 PFKL PHB2 ALDH4A1 SRP9 HSPH1 CFDP1 PPP2R1B ABHD10 CLINT1 CAPRIN1 GIGYF2 VDAC2 PLCG2 MRTO4 MCCC2 LONP1 VAT1 WARS1 ACYP1 KPNA2 PPP2R5D ATP5F1A CHID1 SF3A1 TBXAS1 ATP6V1D NNT SERPINB1 ITGAM PDIA3 HMGA1
Column: mmc2.xlsx-Differentially_expr_proteins-Proline
Caption: Supplementary material

Genes (7): WARS1 PHGDH PYCR1 HSPH1 NCAPH ACSL1 TOP2A
Column: mmc2.xlsx-Differentially_expr_proteins-Mix_11
Caption: Supplementary material

Genes (34): C1orf174 MAP2K1 GAS2L3 TXNRD1 ISCU FAS H1-2 INKA2 DNAJB4 CARD19 DHCR24 H1-4 RAB5IF NRBP1 DHCR7 NQO1 FDXR TLR6 TAPT1 HMGB3 H2AC8 DNAJC9 NBR1 RFC2 TMEM97 VPS37A H3C8 TOMM34 RPUSD2 GSR EMC7 ATP6V0E1 HNRNPL HMGCS1
Column: mmc2.xlsx-Differentially_expr_transcripts-BEN
Caption: Supplementary material

Genes (62): RFC2 TLR6 ZNF79 ISG20L2 SLC37A4 METTL2A DNAJB9 MRPL4 C1orf174 TMEM97 RNF26 ST3GAL6 SLC35B3 DHCR7 GNPNAT1 CYP51A1 AAMDC TOMM34 TOMM40 ACTR10 PPM1D SMPD4 TP53I3 ACLY HNRNPL PASK COX7A2L ATP6V0D1 H2AC8 FDXR ARFGAP3 HMGCS1 H1-4 DNAJC9 H3C8 CD93 ALDH1B1 MRPS17 FASN NUFIP1 SREBF2 HMGB3 LY96 TWF2 NQO1 CARM1 ZNF211 SQLE TCTN2 MAP2K1 INKA2 VAMP3 ISCU PHLDA3 C12orf57 RENBP NLRP12 H1-2 DHX33 HMGCR DHCR24 PDE1B
Column: mmc2.xlsx-Differentially_expr_transcripts-POL
Caption: Supplementary material

Genes (55): PINK1 SCARB2 OR5B21 DHX33 RNF146 RENBP COX7A2L ISG20L2 TMEM97 NOL6 HMGCS1 RFC2 DHCR24 TOMM34 NLRP12 H1-2 HNRNPL TLR6 CARD19 MRPL4 SMPD4 ST3GAL6 HMGCR C1orf174 METTL2A PASK H1-4 GAS2L3 CARM1 ALDH1B1 SQLE RRP12 ACLY RNF26 MRPS17 BIN2 H3C8 FDXR SLC5A6 DRAM2 RAB5IF PNO1 C12orf57 FASN SLC35B3 DDX21 INKA2 TOMM40 HMGB3 NUFIP1 NIP7 CRHBP LY96 ZNF79 ARFGAP3
Column: mmc2.xlsx-Differentially_expr_transcripts-NND
Caption: Supplementary material

Genes (31): MRPS17 DNAJB4 TAPT1 C12orf57 TOMM34 H3C8 GSR RNF26 TOMM40 TLR6 NUFIP1 H1-2 ACTR10 NQO1 HNRNPL NBR1 NUDT14 RFC2 HMOX1 HMGB3 UFC1 AAMDC ARFGAP3 FDXR ISCU TXNRD1 NLRP12 LPAR1 TMEM97 TP53I3 TWF2
Column: mmc2.xlsx-Differentially_expr_transcripts-FLU
Caption: Supplementary material

Genes (92): CARM1 TAS2R5 RUBCNL PNO1 PFAS METTL2A ACLY DHX33 NUFIP1 MRPL4 RRP12 USP10 RFC2 GDF11 COX7A2L RAB5IF MRPS17 SQLE ANAPC5 NOL6 H1-4 PREX1 GNL3L TOMM40 ISG20L2 NUBPL TWF2 SLC25A32 DHCR7 TLR6 TOMM34 KCNE3 POLR2E IRS2 DNAJC9 H1-2 HNRNPL H3C8 RPUSD2 PPM1D ALDH18A1 HMGB3 ABAT DHCR24 FDXR HMOX1 GNPNAT1 ACTR10 NLRP12 PASK SLC5A6 CD93 AAMDC UFC1 DRAM2 ALDH1B1 DNAJB9 ATP6V0D1 FASN SLC37A4 GTF3C2 BIN2 ARFGAP3 ST3GAL6 RNASEH1 NUP153 MYBBP1A NQO1 CARD19 SERBP1 PDAP1 RENBP TMEM97 HMGCS1 C12orf57 SMPD4 CSGALNACT2 SLC35B3 LY96 C1orf174 CRHBP CYP51A1 BLMH DDX21 NUDT14 TCTN2 RNF26 GAS2L3 EMC7 DDX19A HMGCR NIP7
Column: mmc2.xlsx-Differentially_expr_transcripts-PRO
Caption: Supplementary material

Genes (97): TMEM97 COX7A2L OR5B21 NOL6 TXNRD1 MTR NUBPL PFAS C12orf57 FDXR MRPL4 RPUSD2 AAMDC ALDH18A1 ATP6V0D1 DHX33 GNPNAT1 MYBBP1A PAWR RNF26 CARD19 ANAPC5 NIP7 H1-4 C1orf174 PDAP1 ISG20L2 TMEM150B CARM1 TLR6 NUDT14 DNAJB4 DHCR24 DDX19A CD93 NLRP12 MRPS17 CSGALNACT2 DDX21 PPM1D TP53I3 DNAJB9 IRS2 HMGB3 PDE1B VPS37A SLC25A32 SLC37A4 GDF11 PASK POLR2E RENBP LRPPRC ALDH1B1 RAB5IF EMC7 GAS2L3 SPRY2 RFC2 ALKBH6 TOMM34 ACTR10 HMOX1 PNO1 METTL2A PHLDA3 UFC1 MAP2K1 H1-2 ACLY SERBP1 EEF2KMT TBCEL NBR1 ARFGAP3 FASN NQO1 VAMP3 NUFIP1 SLC35B3 TOMM40 LPAR1 HNRNPL SMPD4 H3C8 BIN2 GNL3L GTF3C2 SLC5A6 ISCU DNAJC9 RRP12 LY96 GDAP2 GSR KCNE3 USP10
Column: mmc2.xlsx-Differentially_expr_transcripts-TEB
Caption: Supplementary material

Genes (56): NIP7 ARFGAP3 PASK PREX1 RENBP AAMDC SLC5A6 MRPS17 TMEM97 H1-4 KCNE3 CARM1 NUDT14 METTL2A SLC35B3 MAP2K1 ZNF79 DRAM2 TOMM40 DHCR24 H3C8 HNRNPL RNF146 ISG20L2 CRHBP TLR6 NLRP12 ARHGAP9 OR5B21 ST3GAL6 CSGALNACT2 MRPL4 TLR9 NUFIP1 FDXR RNF26 C1orf174 TOMM34 RFC2 H1-2 GAS2L3 ACTR10 IRS2 BIN2 CARD19 HMGB3 ACLY C12orf57 PIP4P2 RAB5IF COX7A2L DNAJC9 DNAJC5 NQO1 ATP6V0D1 TP53I3
Column: mmc2.xlsx-Differentially_expr_transcripts-Proline
Caption: Supplementary material

Genes (53): ACLY DRAM2 DHCR24 ISG20L2 HMGB3 PNO1 METTL2A INKA2 ATP6V0D1 H1-4 NUDT14 TOMM34 FDXR TLR6 TMEM97 GNPNAT1 C12orf57 HMGCR H3C8 DDX19A DNAJC9 CARD19 NLRP12 ARFGAP3 NIP7 IRS2 HNRNPL ZNF79 ST3GAL6 AAMDC CRHBP COX20 PREX1 NQO1 GAS2L3 SLC5A6 RAB5IF H1-2 MRPL4 PASK BIN2 COX7A2L DNAJB9 MRPS17 TOMM40 ALDH1B1 SMPD4 KCNE3 RNF26 TMEM150B RENBP RFC2 SLC35B3
Column: mmc2.xlsx-Differentially_expr_transcripts-Folicur_Expert
Caption: Supplementary material

Genes (11): C12orf57 NQO1 FDXR NBR1 GSR TXNRD1 AAMDC HMOX1 H3C8 ISCU ARFGAP3
Column: mmc2.xlsx-Differentially_expr_transcripts-Mix_4
Caption: Supplementary material

Genes (21): HMOX1 HMGB3 NUFIP1 TXNRD1 RUBCNL TOMM34 HNRNPL H3C8 NQO1 C1orf174 AAMDC TMEM97 ABHD5 RPUSD2 H1-2 GSR RFC2 FDXR ISCU TP53I3 ATP6V0D1
Column: mmc2.xlsx-Differentially_expr_transcripts-Mix_5
Caption: Supplementary material

Genes (18): C12orf57 DNAJB4 ARFGAP3 SLC35B3 ATP6V0D1 TMEM97 RENBP HMGB3 H1-2 FDXR GSR NBR1 NQO1 AAMDC HMOX1 H3C8 TXNRD1 ISCU
Column: mmc2.xlsx-Differentially_expr_transcripts-Mix_6
Caption: Supplementary material

Genes (90): ISCU RAB5IF POLR2E RFC2 TMEM150B DRAM2 H2BC18 H1-4 HMGCS1 COX7A2L FDXR ISG20L2 TP53INP1 TLR9 RNF24 MSANTD2 ALDH1B1 C12orf57 NQO1 METTL2A RXRA IRS2 HMGCR PIP4P2 NIP7 PREX1 ANKRA2 H1-2 PASK HNRNPL BIN2 PINK1 ZNF79 RNF26 RAB33B ACLY OR5B21 GDAP2 SLC37A4 CSGALNACT2 TMEM97 CARD19 CD93 ACTMAP ST3GAL6 SQLE SLC35B3 SLC5A6 SCARB2 DDX19A ASB7 NUDT14 MRPS17 DNAJC5 KCNE3 NLRP12 H3C8 RNF146 ATP6V0E1 ABAT PAWR COX20 DHCR24 FASN SNX27 ACTR10 VPS37A DNAJB9 TOMM40 EDEM2 TOMM34 MRPL4 TAS2R5 DNAJC9 TBCEL NUFIP1 CRHBP NBR1 GAS2L3 HMGB3 ARFGAP3 ATP6V0D1 AAMDC ACER2 ARHGAP9 FOXO4 TLR6 MAP2K1 ADAM20 RENBP
Column: mmc2.xlsx-Differentially_expr_transcripts-Mix_7
Caption: Supplementary material

Genes (85): SCARB2 ST3GAL6 COX7A2L NIP7 DDX21 ISG20L2 TMEM59 NBR1 METTL2A NQO1 CYP51A1 ARHGAP9 VPS37A H3C8 PASK CSGALNACT2 NLRP12 SREBF2 CRHBP DNAJB9 DNAJC5 LY96 MAP2K1 FOXO4 TMEM150B TOMM34 TOMM40 GSR GDAP2 MRPL4 DHCR7 ZNF79 GAS2L3 H1-4 ARFGAP3 TAS2R5 FDXR ABAT RFC2 MSANTD2 DRAM2 IRS2 C12orf57 ATP6V0D1 RNF26 ACLY ACTR10 PREX1 TBCEL RAB33B ANKRA2 DNAJC9 SLC5A6 DTD1 PIP4P2 ACER2 PHLDA3 EDEM2 AAMDC KCNE3 BIN2 ADAM20 COX20 OR5B21 DHCR24 RNF24 NUDT14 TP53INP1 MRPS17 TMEM97 EMC7 RENBP H2BC18 SNX27 TAPT1 ISCU NUFIP1 TLR6 HNRNPL RNF146 CARD19 HMGB3 H1-2 ALDH1B1 SLC35B3
Column: mmc2.xlsx-Differentially_expr_transcripts-Mix_11
Caption: Supplementary material

Paper: PMC9742974
